Paper: PMC3967850
Source: Rummagene, which extracts columns of genes from supplementary tables. Genes are given as human symbols even where the study used another organism, and not in the table's order.

Column: v1.xml-Table_1-Gene
Genes (24): LAMB3, COL6A1, COL7A1, MMP13, THBS1, VCAM1, CTNNA1, ITGB1, THBS3, HAS1, MMP2, CCN2, COL16A1, ITGB2, MMP3, VCAN, ADAMTS1, CTNND2, MMP1, ITGA1, MMP10, ITGA2, MMP8, CTNNB1

Column: v1.xml-Table_2-Gene
Genes (41): CSF1, PLAU, RELA, IL6, BIRC3, IL1A, CFB, NFKB1, TRAF2, EGR2, AGT, REL, BCL2A1, NFKBIA, FAS, IL1R2, CD80, CXCL8, IL2RA, CXCL2, CD40, PDGFB, CD83, IL1B, STAT3, TNFSF10, NQO1, IL1RN, CDKN1A, F3, MAP2K6, LTB, CXCL1, CCL2, NR4A2, ICAM1, CCND1, SOD2, EGFR, C4A, IRF1
